Source: Rummagene, which extracts columns of genes from supplementary tables. Genes are given as human symbols even where the study used another organism, and not in the table's order.

Genes (9): C2 C7 C12orf57 C3 C5 C6 HMX1 C9 C4A
Column: e-68-0o614.pdf-1-Unnamed_0

Paper: PMC3295414
